Paper: PMC7464796
Source: Rummagene, which extracts columns of genes from supplementary tables. Genes are given as human symbols even where the study used another organism, and not in the table's order.

Column: biomolecules-10-01112.nxml--PID
Caption: many inherited genetic errors of the immune system [8,9]. These pairings are summarised in **Table 1**  Lists primary immunodeficiencies (PIDs) prone to cancer and their corresponding gene defectRadio-sensitive SCIDDCLRE1CLIG4LIG1NBS1BLMATMPMS2MCM4SCIDADA deficiencyTNFRSF6PIK3CDIL10-RaIL10-RbSTAT3CVID not overwise specifiedRMRPSH2D1ACD27CTPS1RASGRP1CD70ITKMAGT1WASCXCR4TMC6TMC8Dyskeratosis congenitaELANEHAX1SBDS
Genes (24): ATM, RASGRP1, LIG4, STAT3, TMC6, DCLRE1C, HAX1, CXCR4, FAS, TMC8, MAGT1, MCM4, SBDS, ITK, SH2D1A, PMS2, ELANE, LIG1, PIK3CD, CD70, CD27, BLM, CTPS1, WAS
